Gene lists read by software from the paper's tables and supplementary files (Rummagene). Names were converted to human gene symbols, whatever the organism studied; row order is not kept.

Genes (7): RTEL1, ACYP2, TERT, ZNF208, OCA2, NAF1, STN1
Column: srep38729.nxml--Associated_gene
Caption: association between the genotypes of these eight genetic variants and RTL in cord blood (**Table 2**)  Regression analysis of reported telomere length related loci with relative telomere length (RTL) among pregnant women and newbornPTERCACYP2TERTOBFC1RTEL1NAF1ZNF208

Paper: PMC5143977
